Paper: PMC4515320
Source: Rummagene, which extracts columns of genes from supplementary tables. Genes are given as human symbols even where the study used another organism, and not in the table's order.

Column: 12885_2015_Article_1520.nxml--Symbol
Caption: subcellular locations, and functions. Top hits from our proteomic analysis are summarized in Table **1**  Summary of mass spectrometric analysis of Lck immunoprecipitates from LSTRA lysateCRIF1ANT2ANT1ANT4TCRRNF43RNF181HPS6BSF-3HSP90AB1GAPDHLDH-ATAF12NCLGTPBP2
Genes (11): CLCF1 GAPDH GTPBP2 HPS6 HSP90AB1 NUCLEOLIN RNF181 RNF43 SLC25A31 SLC25A5 TAF12
